Paper: PMC6316159
Gene lists read by software from the paper's tables and supplementary files (Rummagene). Names were converted to human gene symbols, whatever the organism studied; row order is not kept.

Column: marinedrugs-16-00511.nxml--Tanscript_Gene_ID; marinedrugs-16-00511.nxml--String_ID
Caption: in Figure 5, a total of 300 relationships between 268 genes (nodes) were identified. **Table 4**  Node genes with top 20 ranked degree in the PPI networkUBCTP53MCM4MCM3MCM2MCM5MCM6BRCA1GINS4PCNACDC45CDC7MCM10GINS1MLH1CDKN1ABCL2L1FANCMCUL1MCL1
Genes (20): BCL2L1 BRCA1 CDC45 CDC7 CDKN1A CUL1 FANCM GINS1 GINS4 MCL1 MCM10 MCM2 MCM3 MCM4 MCM5 MCM6 MLH1 PCNA TP53 UBC
